Paper: PMC2956627
Gene lists read by software from the paper's tables and supplementary files (Rummagene). Names were converted to human gene symbols, whatever the organism studied; row order is not kept.

Column: pone.0013133.s007.xlsx-Proteins-Gene; pone.0013133.s007.xlsx-proteins_tryptic_peptides-Gnen
Caption: The identification details for each proteomic and peptidomic peptides were given in **Data S1**  (1.36 MB XLSX)  Click here for additional data file
Genes (1548): DNAH17 PLTP FRMD4A TJP1 ASPM MAGI3 KAT2B ABCA3 APOC3 SERPING1 KCNK5 CTBS ZBTB41 CDH13 ACAN RC3H1 PCYT2 ETNK2 ITGB1 GPRC6A ASB18 RIPOR2 NPTX1 GPT2 CD109 ACAP2 PGK1 CSDE1 PDZRN3 TRIM10 ERC1 MCC NPC2 NCAM2 YWHAG TTC8 CTSF UBE2D2 DENND2A PPFIA2 TERF2 EPG5 YIPF3 VPS25 SLITRK4 CA12 FAM135A ADAMTSL1 LBP TANGO6 MAP7D1 APOL1 TTR SELL THBS1 NOM1 SLC12A2 SLC9A2 CEP350 OAS3 BAZ2B RNH1 DPF2 ANKRD26 OAF PCIF1 ROS1 CLN5 TBC1D21 HSPB7 LILRA2 SALL1 ADPRH TCP11L2 AK1 ZNF644 C7 C2CD2 CCDC34 ORM2 DOCK7 USP37 F12 UACA MYOM2 ZNF362 LTAP1 LRFN5 RO60 ADGRF5 ZBTB11 ZNF354C C9 PRR11 ITSN2 CDH2 AZGP1 RPS6KA1 KRT2 ADAMTSL2 PI16 MEF2B ITGA2 CTSZ DLG3 SSX2IP QSOX1 SNCA LRRFIP2 RP1L1 EFHD2 GSR GLI3 PROCR ERGIC1 SPP2 BCHE PPFIBP2 AMIGO2 PSMA7 CETP DARS1 C3 NKTR KANK2 UFL1 MET HLA-G PSMA1 PXMP2 CADM1 TP53I3 DST SRSF7 BCL2L14 CCDC121 VASP TSC1 DHRS12 FAM161B COLEC11 ELK1 KDM6B DENND2C VPS37A NRCAM PRAMEF19 ST3GAL3 KRT37 ECM1 F13B MINPP1 NSMF ZNF66 ITSN1 HSPA5 RGPD4 YWHAE GSTO1 MSTN IL1RAP F5 IARS2 C4BPA C1QC TRIM71 PPBP NTRK2 PF4 LMAN2 SPARC KIF13B GSTM1 OIT3 ALPL NFAT5 RRM1 NKD1 EPB42 MMP9 MT1X FBN1 ERP29 NF2 ABCC1 CHTOP REC8 WDR1 EXTL2 OCRL PYROXD2 MEGF8 MRPL48 PARP9 GPNMB TCERG1 PROS1 LAMC1 FAH CST3 NUGGC UBP1 CSMD3 CDHR2 B3GNT4 CFL1 CST6 PRPF3 COL6A3 ATIC PURG SPEG PUS1 DLST CISD3 ARHGEF12 ZNF549 FRY RAD54L MAST3 CILP2 CABP5 NOTCH1 CTR9 CCDC51 FGFR1 MAN2A2 MDN1 OR5T2 ARID1B C5 SCN11A BTD CD93 ANGPTL3 NAV1 BMP1 GCNT1 LAMB1 SMARCD2 PTCD3 PKP2 B9D1 RTCB CRHBP RAI1 NEGR1 HCK RBP4 FIGNL2 LASP1 INTS15 DNM1 PHF3 TGOLN2 PLXNB2 RPL37A MTR ARHGAP32 ADIPOQ MED12L IGFALS NEO1 LDLR GSTP1 XPNPEP2 DDX21 CD47 CNOT1 ARID4A TRPC3 CD44 VPS13C ZNF641 DIDO1 MEX3B PLS1 BHLHE23 FCGR3A TNFRSF1A KRT9 USP5 PRKG1 DDIT4L PDIA6 AGT FBXO16 PLA2G7 PERM1 CRISP3 GRK2 REV3L RECQL5 IGFBP2 HPX ZKSCAN4 CYLC2 SPIRE2 SIRPB2 PSD2 SCEL CAP1 APOD PEBP4 KIAA0930 FAM53B DNAH3 KCNJ10 R3HDM1 CPN2 PDXDC1 CRTAP CFHR2 RBMXL2 CNGB1 MGAT4B TIMP2 DNAH10 XIRP2 SFRP2 MEGF10 MRC1 HGFAC ZNRF2 TENT2 ITPKB DPP4 SIGLEC5 ILK KLHDC9 PLIN4 PTPRS CLU MAGEB3 ODAD1 DHX33 SMPDL3A DHX57 SERPINC1 PAK1 AZI2 KRT23 CP ADPRS MYLK3 TARDBP PPP6R2 CELF3 RIMS1 NUCB1 HS3ST3B1 ADD2 PIGR HNF1B APOB LILRB2 TYMP NHSL3 BBX ENPP2 EMILIN1 CAST ARID5B LCP1 THAP11 PRKCSH PGLS SETD1B SANBR CARD9 ADGRG6 LZTS1 MYRIP CNTLN CLASP1 C1S STOX2 SLC38A4 GMFG IFNA2 DIO3 CROCC SPAM1 KIRREL3 ARHGAP12 GPI RASD2 ALDOA CHIT1 MCOLN2 QTGAL PRSS35 RFX6 WNT5B C2CD5 SERPINF1 PHIP KIAA1958 SLC35F6 GOLGA3 C8B CD163 RMDN2 BRPF1 MACF1 AMMECR1 LCAT COL7A1 BRCA2 MRTFB SMARCA4 ZNF264 A1BG GP1BA POSTN RBM45 KRT10 TLL1 NOTCH2 PRSS1 SATB1 UNC5B DGLUCY VGLL4 VTN SYNE2 C9orf43 AXL A2M DCST2 LSAMP PODXL ENY2 CMPK1 ZRANB3 EGFR RBMS2 ZDBF2 ZNF765 FBP1 THRAP3 PLG FUBP1 ISCU STRADA GNPTG SPACA3 SEMA7A IGFBP6 HERC2 PRKCE RAP1GDS1 RREB1 TLN2 S100A8 CEP19 TUT7 SYCP2 KDM5B AKR7L ANKRD12 ALG14 MAN1A1 TBX4 RMP64 KNG1 ZFC3H1 TPI1 ANKRD27 NLRP6 UNG TDP2 SOWAHD MTA1 ZFP64 SLITRK3 H6PD ELOA MAN2A1 ANKRD20A1 LAMB2 WDR43 ADCK5 ACAD10 PIK3IP1 ARHGAP18 SETD1A ZNF830 FUCA1 IQCC ASPSCR1 PDLIM4 PCM1 TPM4 N4BP2 NCAM1 GHR CFHR3 ZBED8L ACY1 RPL23 NID1 GRHL1 ICOSLG ITGA7 DCHS2 ANKRD29 PHLPP2 SPAG9 ZNF503 GRHL3 PTGDR TICRR WFDC2 MINAR2 DSCAML1 COL6A5 VCAM1 POTEH S100Z NPR1 ZNF518B TPM3 FLOT1 ESD TXNL4B COG5 NBEAL2 MYO5B SNED1 RNF25 C8G HMGA1 ARL10 TRIM45 LRG1 VNN1 PLAA CLASRP BAIAP2L2 FGA SYDE1 LCA5L PAPLN HMCN1 EIF4G2 GFM1 ACTN1 SNX16 OLIG1 C2 CCDC116 CSF1R CTSL CRELD1 KLKB1 AIFM2 CSPG4 SNX25 PPP2R2B ROBO4 GART LPA BIN2 FUBP3 H1-2 TSHZ3 MTMR12 EWSR1 RSPO2 SH3TC1 CACNA2D1 ADAMTSL4 CPS1 CACNB1 CDH11 C22orf31 WDR76 TAGLN2 SRSF3 JAK2 AHSA1 CYP2A13 DAG1 TOPORS FMN2 NEU3 EIF4ENIF1 PEAK1 LRP1B HABP2 EIF5 CFAP91 STAR PON1 CYCS KCNC1 FRMPD3 CTSB SERPINA3 PON3 DNAH11 RARRES2 PDE1A GRM3 TNXB EXD1 BCAM LILRA3 CCL15 MFAP4 PTPRM MAGIX ALDH7A1 SERPIND1 HERC1 FGB SPARCL1 EEF2K OLFM2 EDA OMG ASAP1 PTPRF ARHGAP33 SEMA3F AFF2 GUCY2C PITPNM3 ZNF254 CNOT11 TUT4 TNNI3 PLOD3 NEXN KCNMB4 RAD51AP2 FGG MARCO SMTN CFAP65 GCN1 RYR3 SNRNP70 LYRM2 MARCHF11 CCDC13 LMO4 SIT1 ICAM1 SPTLC3 UBR4 TENT4B KIF27 IGFBP3 ZFP57 S100A9 CRACD LRRIQ3 FGF11 PTTG2 HPR SAMHD1 CHST12 CFI DLG5 IQGAP2 ULK1 NTAQ1 FBXO6 HSP90AA1 CEP295 RAB11FIP4 TXNRD1 C6 SCN10A CA2 DNAJC27 TRIM69 SYNM PLK1 TMEM178A HYOU1 PDE6D APOC2 CHI3L1 CMTR1 NDUFA9 IFFO1 SGPL1 DDX42 APOBEC3H CNDP1 CUL5 XAF1 ZGRF1 PCSK5 EPHA1 GRIN1 PRG2 RPS6KC1 B4GALNT4 CTSS TCIRG1 ZFHX3 ZC2HC1C SNIP1 TAX1BP1 PRSS55 LUC7L ZNF75D ERAP1 MUC6 ANKRD44 RUNX2 EGF FLT4 THUMPD2 NOTO PDE6B IGDCC4 WDR90 IGK PHF1 CHRNA1 PTPN23 LTF CDH26 PZP ESPL1 CA1 RPIA SF3B1 TTC31 LGALS3BP TIMP1 PPIB GLCE PDIA3 ASH1L FLACC1 TUBGCP2 SPOUT1 RAPGEF1 KCNIP2 MECP2 VWF HABP4 PCYOX1 PLEKHG4B UMOD PLXND1 ADH1A ERCC4 CAPNS1 IGF2R GNPTAB TARS3 TGFBR3 GP5 INO80 THOP1 RTN4RL2 PRDX2 VASN ZIC2 ALDOC CIAO3 AHDC1 MAGI1 ADCY5 CYB561D2 SLC26A3 POLR2A SPINK5 PFKL FCGR3B SREK1 SELENOP USP47 CHN1 MVB12A TGFBI C4B ELMO1 ADGRL4 IGF1 CNTN4 GPLD1 RNF213 SYT8 FGL2 TRMT11 APOA4 IREB2 AKNAD1 CRYBG3 MUC5B RP9 MCU TTC4 ARAP3 SLX4 KIAA0825 NEIL1 PDIA4 FBL PEAR1 MSN EXOC1 CCDC83 ZC3H15 SAA4 CD5L LCN2 ARNT AHNAK MARK4 IGFBP1 NISCH PRG4 ADAMTS13 BICC1 SEPHS1 SLC9A6 CORO1A SLC26A7 KIAA0319 ISL1 MASP2 ITIH2 ZNF12 CCDC81 HASPIN TDRD6 GOT1L1 APOA2 ERCC5 P4HB C1GALT1 CFH ART3 ACTR3 COBL DNAH9 PCDHB11 CFHR1 ANPEP SCAP WNK4 FCN2 MAP3K7 COQ8B CYP4F2 PANK4 THBS4 PIAS2 ANK3 AHSG CCDC69 SSPN SERPINA6 SPAG5 ADI1 LYPLA2 TPM1 ARSI PDGFRB HPS5 TRANK1 MTERF4 PLA2R1 SCN9A CRK F8 CTSH GLYCTK ABCA1 NWD2 FGFR4 FKBP15 GLIPR2 HBB CHAF1A LSP1 MCF2L2 RPS6KA3 PRDX6 ASMT SIM2 APOF MAP2 GRIN2C COL27A1 PFN1 B3GNT8 CFAP44 CLCA4 MTREX MAPK15 VPS13A GTPBP2 CXorf58 FCN1 TNS4 MON2 SMOX INHBE ALCAM WDR87 TBPL1 RPS6KA5 ZNF304 PSAP ZKSCAN3 SVEP1 PRKG2 CBLN4 MAP2K6 CCDC60 MFAP3 ZNF618 INSYN2A PGLYRP2 AKAP8 PLIN2 CD59 NOL8 RALGAPA1 SH3BGRL3 MDH1 PRRC2B USP51 CUL7 HP NBL1 B3GALT6 LAMP1 ATP2B4 IPPK CRLF3 DBH SLC9A3 DYNC2I1 RASAL1 FRMD3 WDR6 F13A1 DNAJB2 WNT10A SNAPC4 MUC16 MVB12B SERPINA4 LAMA5 MYH10 ACTA2 GAPDH SERPINA11 PARP10 PDE10A ITIH4 MLH3 IFT27 SMG5 CDH1 DDHD1 POLL TAF3 TAB2 IGF2 KALRN ITIH1 SCN7A DSC3 CCNL2 EFEMP1 PRCP PRDM7 BRSK2 COL1A1 AP3B2 BRD3 NBEA FSTL1 S100A4 PROZ PRDM4 BIN1 LTBP1 REX1BD SDSL GSN FGL1 MBD2 SERPINA10 HDAC10 SLC25A10 HNRNPUL2 RBBP4 ZBTB16 FCGR2A LST1 SPATA32 SNRPD2 SIRPA SOS1 WFIKKN1 CBLL2 DDX28 NUP54 CHRDL2 GPR142 STK35 HTRA1 COL1A2 MSH6 RNASE1 TRHDE MYH14 TAFA3 ZNF74 CTSD DNAH7 UGT1A6 SLC9B2 ELAVL4 LRSAM1 PDLIM1 OTUD7A APOA5 ENG CILP SEMA4D NAGLU AGBL2 F2 STRIP2 C1QB PDE11A INHBC ACTR2 YWHAH ATR RSBN1L FBLN5 FBXO28 CAMSAP2 TARBP1 RSAD2 HCN1 APOE LSM4 SOD2 SERPINA7 TOP1 IGFBP7 PSMA4 FERMT3 ATP6V1C2 OPRM1 CPN1 ASXL2 LZTS2 RASGRF1 PDLIM5 CLEC3B CFB MST1 PLAGL2 FUCA2 MYO3A MYT1 SMC3 ERP44 TAB3 MAT2A PGM5 MMRN1 COL2A1 FBLN1 LMNB2 NEFH COL4A1 GRN F10 PTGIS SELP ARRDC1 LATS1 RAG1 APP RBM25 MBL2 FSTL3 RAD23A SHPRH CFAP54 CLCNKB ZNF485 HAL ITGA1 FLNA NUMA1 RARS1 SAAL1 JCHAIN GRIP1 WARS1 IGFBP4 SEMA3E CCDC59 LRATD2 GTF3C1 CDKN1A FGFR2 LGALS8 STEAP3 PAX6 SPAG1 RAB6A TBC1D7 CHD3 PRKAG2 B3GNT2 EPB41L2 B2M ALG3 MSTO1 ADAM33 STPG1 ZMYM2 CRIP3 ZNF280C DDX31 PROC ITIH3 CCDC196 MYO6 PEX5 ZHX3 PKM CHTF18 YWHAQ GNAT2 C1RL PLXDC2 DAXX LSR CHL1 SDK2 LYVE1 SEMA4B NECTIN1 ZYX UBR5 DDT APOH MYOC RADX LAD1 ITGA2B CCT2 TRA CFHR4 MAP3K9 HK3 C1QTNF5 MICAL3 MPC1 SERPINF2 SLC12A1 TEF GRIA2 DMXL2 SP100 TUBAL3 CTDP1 NOTCH4 HMGB2 GAS6 ABI3BP OGN ERLIN2 CSAG2 CNTN3 MACO1 CPAP ARMC2 ACE SHANK2 ETFB PCOLCE USH2A SKIL SH3BP2 TMEM126A ZNF358 SHBG IL17A HMGB4 DGKE ZNF341 F2RL1 TSLIG3A MYLK LTA4H LRRC15 MYCBP2 HTT F9 MASP1 RNF40 ABHD2 E4F1 NCKAP5L IGL REG3A JUP TTN MANSC1 TESPA1 TLN1 STAT3 ANKIB1 FEZF2 DPEP2 PDLIM2 FN1 JCAD C1orf87 C11orf68 CATSPERD ESYT2 DRC11 CFP PI3 SMCHD1 GABARAPL1 AFM EIF4A1 BASP1 SKIC8 HSPG2 EP300 UBR1 EVI5 PVR ING1 APOM SACK1B NIPAL2 STK38 HRG DNAJC8 KIF13A ATRN ENPEP ZPBP2 FRYL DNAJC2 RRAGB PKD2L1 FMNL3 ALKAL2 MCAM CFAP251 ASB17 SLC35F4 SBSN GPX3 CDS2 ORM1 OSMR PALB2 CAT CHD4 APCS RBM12B ZNF804B HK2 SLC12A7 GCNT3 CRTAC1 CCL14 AGAP4 IL13RA1 ZNF112 SYNPO2 ALDOB IQCE PRTG ADGRE3 PYROXD1 B4GALT1 ANK2 HSD17B2 CNGB3 CLIC1 AKT2 TIE1 RNASEL OLFM1 TOP1MT SF3B2 JAG1 MYOG HSP90B1 STAB2 UBN1 GNG7 ITGA9 AMBP CRP PACSIN3 HLA-DQA1 APOC1 MVK OGA BRK1 RAD50 PARP6 CKAP5 DKK3 GALNT2 SKOR2 GAK SEZ6 CLIP1 RAD18 LAMA2 RRP12 FGF3 MYO1H CACNA1S BAHCC1 ABCC5 OCEL1 VARS1 PTGDS ZBTB21 PRAP1 COQ4 ZNF101 ANK1 ANKRD53 LEP GRIK2 NSG2 GDI1 SPOCK3 AGRN BRD8 APOC4 ASB1 ATP8A2 ITGAX PTPRJ CCDC43 F11 RALYL EPHA4 DDAH2 HSPA8 SH3KBP1 RECQL RPRD1B APOA1 BTK COMP RELB FRAS1 CNTN1 CD14 USP6NL PCDHGB7 IKBIP GDPD1 IL6ST SPATA16 KIF19 SARM1 PLEK ZC3H13 TREH STX4 CAPN1 GAS2L1 TCHH ATP6V0E2 CPB2 TGM4 CTRB1 AFDN PEX26 ELOA2 IFT80 SERPINA5 CES1 ZNF653 PTPRG ZC3H4 PLEKHG4 RSU1 C1orf198 ADA2 RELN AIF1 AKAP13 STAB1 SEPTIN4 CNTN2 DCUN1D1 HEG1 NPAS2 SOD1 ITPR3 LUM MAP1LC3C NRP2 PCDHGA2 KANK3 COL6A1 PEPD NEU2 MN1 LDB2 MEGF9 NALCN TNK2 POLR1C RBM14 TSGA10IP SRSF10 LDHA ASMTL SLC38A2 GALC ZNF771 PCSK1N IRF2BP1 COL18A1 CKM ENO1 IGFBP5 ELL SUCLG1 PITRM1 ISLR ADCY1 KIT C1QA IL21R CNDP2 TGFB1 GDA CACNA1H CDH5 C4BPB PPP2R5E RAP1GAP IL6R FETUB MGP MMRN2 ATP1A2 GGNBP2 KIAA1755 DDX51 PICK1 RPUSD2 TKT SDF2L1 ENTPD5 CR2 G6PD DENND6B OTOF MRC2 ROCK1 IVNS1ABP PCDH12 TMEM79 CLBA1 POMZP3 PNMA8B RBM46 AOC3 MMP2 LAMP2 CDHR5 VCL HDAC7 KRT1 CCDC183 ZBTB4 FCN3 MAP7 ARFGAP2 NFATC4 PLEK2 TIAM1 CFD CCDC17 FHAD1 NRP1 GC SOD3 SLC3A1 CSMD2 DNPEP C8A SH2D5 BMI1 NUCLEOLIN LDHB RHEX CLSTN3 APLN TF SERPINA1 COL5A1 PIK3C2A CHAD LRP1 ARHGEF9 PMEL ANKRD2 PCSK9 TNRC6C DHX29 CALR FCGBP MTMR9 EIF4G1 MB CORO1C CEP85L DSG2 ICAM2 FCHSD2 NDUFA2 NRGN FAM20C RASL12 C8orf76 PIK3R5 HNRNPUL1

Column: pone.0013133.s007.xlsx-peptidome_results-Unnamed_2
Caption: The identification details for each proteomic and peptidomic peptides were given in **Data S1**  (1.36 MB XLSX)  Click here for additional data file
Genes (68): SERPINC1 SERPINF1 SERPINA3 VTN C2 APOA1 SERPINF2 THBS4 CP AHSG AGT GPLD1 SERPINA5 ECM1 KNG1 PRAP1 CFB B2M C8A TTR FGG ITIH4 FGB HSPG2 PLG LRG1 PRDX2 SERPIND1 TMSB4X IGFBP5 DSC1 F2 IGFALS C9 FETUB GSN C1QB C3 ITIH1 CA1 PON1 APOC3 HPX ITIH3 DENND4C A1BG FGA MAN1A1 SERPING1 IGF2 F10 PPBP SERPINA1 SERPINA4 GC SERPINA7 PGLYRP2 CPB2 IGFBP3 C8G APOA4 C4A ITIH2 HRG GUCA2A LBP C5 PTGDS
